Paper: PMC5642571
Source: Rummagene, which extracts columns of genes from supplementary tables. Genes are given as human symbols even where the study used another organism, and not in the table's order.

Column: oncotarget-08-70481.nxml--Gene_symbol
Caption: Protein signatures that were significant differentially expressed between the clusters were identified (Figure **1**)  Antibodies that were significantly differentially expressed between the 2 clusters identified by k-means and hierarchical clustering analysis of the RPPA resultsCAV1COL6A1STAT3MYH11PTCH1ESR1MAPK8BADJUNARCCND1STAT6MAPK3ANXA1BCL2L1GSNEGFREIF4EBP1CCNE1CCNB1PCNARPS6PARP1FANCERPS6KB1MLLT10YBX1A1B1PSAT1BRCA1GSK3AIGFR1FANCAEN1ERBB2CTNNB1SERPINE1BCL2L11TET1SRC
Genes (39): ANXA1 AR BAD BCL2L1 BCL2L11 BRCA1 CAV1 CCNB1 CCND1 CCNE1 COL6A1 CTNNB1 EGFR EIF4EBP1 EN1 ERBB2 ESR1 FANCA FANCE FCGR1A GSK3A GSN JUN MAPK3 MAPK8 MLLT10 MYH11 PARP1 PCNA PSAT1 PTCH1 RPS6 RPS6KB1 SERPINE1 SRC STAT3 STAT6 TET1 YBX1
